Paper: PMC10106185
Source: Rummagene, which extracts columns of genes from supplementary tables. Genes are given as human symbols even where the study used another organism, and not in the table's order.

Column: cm9-136-184-s001.docx-1-Genes
Caption: Supplemental Digital Content
Genes (8): S100Z, ASB18, TRIP13, ONECUT2, CKMT1B, CNR1, FABP9, SMR3B
